Paper: PMC9822106 (part 51 of 178)
Source: Rummagene, which extracts columns of genes from supplementary tables. Genes are given as human symbols even where the study used another organism, and not in the table's order.

Column: pcbi.1010761.s009.xlsx-Endo_GEMs-V5793
Genes (21): OLFM2, TIMD4, RGPD5, PCDH9, GREM1, CST6, VNN2, SPRR2E, PLEKHG3, HGF, OPRM1, CLIC5, PABPC3, CADM1, CDC42EP4, TSPAN1, SCML4, AIF1, SCGB1A1, ITGB2, CCL3

Column: pcbi.1010761.s009.xlsx-Endo_GEMs-V5794
Genes (18): GZMK, DNAJA4, EDN2, PCDH9, TRERF1, TAGAP, NCCRP1, AMZ1, NFE2, TTN, CYP1B1, PITX1, ITK, CEACAM5, NUP210, CENPM, ASB2, KRT86

Column: pcbi.1010761.s009.xlsx-Endo_GEMs-V5795
Genes (18): SLC16A6, CEBPA, PACSIN1, CD300E, CPE, TTC21A, FCGR2A, C12orf42, KLHL6, TNFSF15, TMEM86B, TIAM1, PTX3, HAL, CLEC4C, NUSAP1, LAIR2, ZBP1

Column: pcbi.1010761.s009.xlsx-Endo_GEMs-V5796
Genes (22): SOSTDC1, TSPOAP1, RUNX3, TMPRSS6, TOGARAM2, LIN7A, TNFRSF9, HPGD, SLX1A, DSC3, PRAM1, C11orf21, LRRK2, EIF3C, LGALS7B, GPR27, GRHL1, TTC9, LCN2, CD96, PPBP, PLAC8

Column: pcbi.1010761.s009.xlsx-Endo_GEMs-V5797
Genes (25): FANCB, KIF19, NLRP2, ODAD3, ZAP70, HSPA6, IL11, FXYD2, DES, UTF1, CLEC5A, STAP1, RNASE2, KLRG1, CD7, SPINK6, MCEMP1, G0S2, BCAS4, ACP6, RGS13, CARD11, SORL1, EPHA4, CCDC102B

Column: pcbi.1010761.s009.xlsx-Endo_GEMs-V5798
Genes (22): MYBL1, MAGEE1, RETREG1, ASCL2, KLRC2, OLIG1, FCHO1, GNAO1, CLIP4, DEGS2, CCR4, LYPD2, DRAXIN, MCTP2, TMEM40, F5, SAA2, ASPM, ACRBP, LGALS7B, ANKS1B, FDXACB1

Column: pcbi.1010761.s009.xlsx-Endo_GEMs-V5799
Genes (20): POU2AF1, KCNK12, TTC16, ABCD2, SLC11A1, MEFV, JAKMIP1, CCR4, PTPRJ, EPS8, F5, KIZ, PLAC9, SMIM43, ADGRL2, RAPGEF6, PADI4, DEFB4A, KBTBD8, ADAM12

Column: pcbi.1010761.s009.xlsx-Endo_GEMs-V5800
Genes (19): CARMIL2, SPINK6, MATK, NBPF10, NEXN, AP1S3, THBS4, IGSF6, DLEU7, PDE6B, GZMK, AMZ1, PBX4, FASLG, P2RX1, BTK, APOBEC3D, H4C16, APOBR

Column: pcbi.1010761.s009.xlsx-Endo_GEMs-V5801
Genes (25): FAP, OLFM2, CD27, KYAT1, ADAMTS2, GFI1, HCAR2, TMT1A, TIGIT, ITGAM, PARP15, SPINK5, MATK, PAEP, OSM, KLRC4, LRP1, MYL2, THBS4, LILRA4, LCE3D, CD33, EAF2, ZNF540, ZNF230

Column: pcbi.1010761.s009.xlsx-Endo_GEMs-V5802
Genes (21): FAM25A, IL1R2, SMIM1, VSIG1, ACTL8, XYLT1, GPR132, DOCK2, CHN2, PTPN22, EBI3, IVL, NFAM1, ZNF841, CCL8, TMPRSS6, TMEM170B, MXRA5, PAGE2, SOSTDC1, SPINK6

Column: pcbi.1010761.s009.xlsx-Endo_GEMs-V5803
Genes (19): PADI4, CD7, CSF2RA, NR2F1, SCT, HAS2, PABPC3, TMEM191C, CD300C, CD70, KLK5, IQCN, PTPRJ, PTCH2, MME, CCNB2, HS3ST3B1, AOAH, RGS1

Column: pcbi.1010761.s009.xlsx-Endo_GEMs-V5804
Genes (25): PARD6B, TLR5, FCGR3A, CD300A, CYBB, SLC24A4, OTOA, CEACAM5, KLRD1, NCOR2, VIPR1, CLEC12A, SLC27A2, ADAMTS2, CYP24A1, S1PR3, PROCA1, CCNA2, CD33, CLEC4C, APOBEC3A, DRC2, ABI3BP, CCL18, GNA15

Column: pcbi.1010761.s009.xlsx-Endo_GEMs-V5805
Genes (21): RUNX1T1, DENND1C, ACKR4, APLNR, SLCO4A1, ZBED2, PDGFRB, KLK6, NUSAP1, F13A1, CAMK4, SLC27A2, CXCL6, COL8A1, MAP9, MYO7A, IRF8, CFP, STEAP1, GK, TTC12

Column: pcbi.1010761.s009.xlsx-Endo_GEMs-V5806
Genes (19): RGS4, KRT4, ZDHHC2, MMP23B, CARMIL2, FNDC1, SULT2B1, IFITM1, RFFL, MAP1A, SPARCL1, ZNF74, PXYLP1, TOGARAM2, CD7, ANKS1B, ODAPH, SFRP4, LILRB4

Column: pcbi.1010761.s009.xlsx-Endo_GEMs-V5807
Genes (22): SHD, BFSP2, SP140, NTRK2, UTS2, TFF3, CMTM2, MMP19, SLC24A4, IVL, C5orf22, PCDH1, ALDH1A3, VSIG1, LILRB1, KCNE4, NACA2, C19orf38, SLAMF6, SERPINB13, SFRP2, TRAT1

Column: pcbi.1010761.s009.xlsx-Endo_GEMs-V5808
Genes (21): GCNT4, FGD3, TAGAP, NCR3, CIMIP2B, KCNE1, INHBA, COCH, NBPF19, SPN, SRGN, PLA2G2A, CYSRT1, ZNF813, LRRC7, IGLL5, ZNF586, CEACAM5, MCEMP1, MASP1, RNASE2

Column: pcbi.1010761.s009.xlsx-Endo_GEMs-V5809
Genes (24): LILRA6, FCER1G, NECTIN4, GUCY1A1, CD27, GOLGA8B, VNN2, LAX1, NKD2, PTCRA, SEMA3B, COL17A1, PRDM1, DEGS2, ACOT4, CLDN3, FCN1, PCBP3, IKZF3, TNNI2, CXCL17, JCHAIN, ACP6, MYOM2

Column: pcbi.1010761.s009.xlsx-Endo_GEMs-V5810
Genes (22): RIC3, TMEM244, ACSL6, TYW1B, RBP7, OLR1, LRP3, PTPRJ, TIGIT, STAT4, FBP1, SELL, TMPRSS11D, IRAG1, TAGAP, TMEM191B, RLN1, CPNE7, SNTB1, FANCB, FMO5, TNFSF14

Column: pcbi.1010761.s009.xlsx-Endo_GEMs-V5811
Genes (23): BCL2L14, STAC3, SLA2, CSF1R, TIGIT, HDC, S1PR5, PCNX2, FDXACB1, BANK1, HAS1, CCR4, TREM2, SP140, LRCOL1, CD8B, KIR2DL1, ADRB2, KIR2DL3, TMEM154, TAFA2, GJB6, FSD1

Column: pcbi.1010761.s009.xlsx-Endo_GEMs-V5812
Genes (21): TIMD4, SLC18A2, NTRK1, KLRC2, RAMP1, PTGDR, KCTD21, SLC35E2B, LILRB4, MRC1, HDAC9, SLC25A45, C5AR1, GZMK, GPBAR1, NRG1, CD80, KLK5, APOBR, TPSB2, KIAA1958

Column: pcbi.1010761.s009.xlsx-Endo_GEMs-V5813
Genes (24): KDM1B, IL33, CDH23, KRT75, ITGAX, WDFY4, COMP, SIRPB2, STS, CABP4, EPS8, LAG3, CLEC12A, COL11A1, MLC1, CST7, CYSLTR2, ZNF597, CMTM2, IL9R, CD160, CTSW, PARP8, GNG8

Column: pcbi.1010761.s009.xlsx-Endo_GEMs-V5814
Genes (23): TKTL1, SIGLEC10, KLHL6, CCR1, SPINK6, STAT4, PRRT3, CHST2, KLRK1, CD38, PACSIN1, TLR2, COLGALT2, APOBEC3H, KIAA1958, KCNJ8, C1QC, ITGB8, PKHD1L1, SMPD3, RELN, ERP27, ASNS

Column: pcbi.1010761.s009.xlsx-Endo_GEMs-V5815
Genes (22): FBF1, SLC14A1, DAPL1, SMAD7, ACE, CSF3R, DEFB4A, CIITA, TMEM200A, GZMM, EREG, CYSRT1, BANK1, ZBTB16, LILRA4, HUS1B, CD1D, SCT, PARP8, CD8B, CKB, HSD11B1

Column: pcbi.1010761.s009.xlsx-Endo_GEMs-V5816
Genes (19): SLAMF7, MCEMP1, VAMP1, DEGS2, SSTR3, EPHA4, CYBB, AGAP6, SLITRK4, NTRK2, FGD3, MZB1, ASB7, SNAI3, C19orf33, ERP27, PRG4, RASGRP4, NDOR1

Column: pcbi.1010761.s009.xlsx-Endo_GEMs-V5817
Genes (24): RNASE2, NMUR1, SPRR2B, UPK1B, MPEG1, PDE1B, PLXNC1, SIGLEC14, KIF5C, PACSIN1, JAKMIP1, IL9R, CPM, PCDH9, KLK11, DNHD1, RAMP3, KIR2DL3, CD300LB, TMEM200A, CHRNA1, CXCL5, LRP3, NELL2

Column: pcbi.1010761.s009.xlsx-Endo_GEMs-V5818
Genes (26): GPRASP1, ATP2A3, COL17A1, APBA2, NPW, PRKCB, BPIFB1, CCNA2, CATSPER1, EREG, ITGAX, CFP, CD6, TKTL1, IL17A, CLEC4A, TNFRSF17, PCED1B, RIC3, ZNF296, RASGRP1, PLAG1, SLC9A9, MMP13, SDR16C5, HCAR2

Column: pcbi.1010761.s009.xlsx-Endo_GEMs-V5819
Genes (21): VCAM1, ALDH3B1, MUC4, CTSW, CCL3L3, MMP23B, YPEL4, NCF2, MNDA, PCBP3, DIO2, KRT86, PTGER2, AXL, IL36G, ICOS, ZNF80, NCCRP1, CCR10, SORL1, MSR1

Column: pcbi.1010761.s009.xlsx-Endo_GEMs-V5820
Genes (24): IGSF22, SPRR2G, COL10A1, CST1, MXRA5, CLEC4D, IL11, SPRR2D, S1PR3, FSD1, TPSAB1, TMPRSS11A, ANKS1B, RHCG, SPINK2, GSTA1, LYG2, SNX22, HDC, CD2, BCAS4, HASPIN, CD22, CLEC4A

Column: pcbi.1010761.s009.xlsx-Endo_GEMs-V5821
Genes (23): SPI1, MME, DSG3, FAM13A, SARDH, ITGB2, CD244, OSCAR, FOXP3, PLB1, FCRL1, ZC3H12D, CD28, CALML5, MFAP4, MTMR1, KCNE4, TESPA1, NTRK2, ACKR4, SPRR2G, ITGAX, RBM47

Column: pcbi.1010761.s009.xlsx-Endo_GEMs-V5822
Genes (22): LGR6, PRRX1, ANKS1B, S1PR3, POU2AF1, DSC3, HUS1B, CASS4, CES1, ABCC1, SUGCT, DNAH1, CD38, NUPR1, RTKN2, IGSF6, CAMK4, TNNC1, COL15A1, GPBAR1, ICOS, DSC2

Column: pcbi.1010761.s009.xlsx-Endo_GEMs-V5823
Genes (21): FCRLB, SLC27A2, ESR2, OTOA, TOX, ADAM12, GK, CABP4, GRHL1, SLC1A7, MPEG1, ZNF282, FOLR3, PTGER4, CTSW, HSD11B1, DGCR6, SHD, MFAP5, DTHD1, IGF1

Column: pcbi.1010761.s009.xlsx-Endo_GEMs-V5824
Genes (24): JSRP1, ADGRE2, SMARCD3, TSPOAP1, RASGRP1, CDHR3, F8A3, FPR3, NOSTRIN, SSTR3, APOBEC3A, SERPINB2, KMO, SELP, DIO2, SAMD3, GPR171, FFAR2, TMPRSS11A, ST3GAL5, IL17A, CD28, SPINK5, PARP15

Column: pcbi.1010761.s009.xlsx-Endo_GEMs-V5825
Genes (17): GTSF1, IGFLR1, LY75, PCSK1N, SPRR2F, DLEU7, OLFM2, YPEL4, ZNF382, LRRC2, CXCR6, FPR1, TOP2A, PARP8, BICDL1, UBASH3A, NFAM1

Column: pcbi.1010761.s009.xlsx-Endo_GEMs-V5826
Genes (23): KCNA3, MCAM, BICDL1, TNFRSF17, INSL3, CD22, ACSL1, SMIM43, UBXN2B, BASP1, MPV17L, MYO7A, ANKRD22, ITGAX, CST7, ZFPM1, PLEK, IGFL2, ODAPH, AKAP12, CD70, ZNF280B, FPR3

Column: pcbi.1010761.s009.xlsx-Endo_GEMs-V5827
Genes (21): TPSAB1, H1-3, TYW1B, CD6, TMEM71, TLR6, GMPR, CCR1, ANK3, LCE3D, ZNF646, POU5F2, MPEG1, XCL1, TYROBP, MAP1A, CDH6, ZBTB32, SERPINB7, IGFL2, PID1

Column: pcbi.1010761.s009.xlsx-Endo_GEMs-V5828
Genes (22): CXCR3, APOBR, RNF43, ZCWPW1, IL33R, KRT78, ZNF14, WIPF3, IL12RB1, SLC24A4, C16orf54, AOC1, RIC3, MYH11, OPRM1, PGLYRP2, AGR2, ASCL2, ASGR2, KIR2DL3, ELAPOR1, GZMK

Column: pcbi.1010761.s009.xlsx-Endo_GEMs-V5829
Genes (17): PSCA, FTL, ACCS, CLEC5A, HK2, LRRC17, SIT1, EBI3, TOP2A, LGALS7B, SMIM43, EMCN, OPRL1, NLRP2, SERPINA1, FGL2, CAPN12

Column: pcbi.1010761.s009.xlsx-Endo_GEMs-V5830
Genes (21): SMIM22, CLCA4, CD300C, CD79B, ALPL, TPSAB1, ZNF831, HSPA1L, CCL18, CD300E, FXYD2, KLRB1, CD209, PRRX1, ADCY7, ITGAX, STXBP6, THBS4, CD27, MYO7A, EVI5L

Column: pcbi.1010761.s009.xlsx-Endo_GEMs-V5831
Genes (22): KLRD1, TENT5C, SMAD7, PTGER2, TMEM176A, JAKMIP1, SULT2B1, MAP9, APOBEC3H, FCAR, AIF1, PRKCD, TNFRSF13C, SLC14A1, G0S2, MMP17, RGS9, CCR2, SLC27A2, SEMA3B, DGAT2, SLC38A12

Column: pcbi.1010761.s009.xlsx-Endo_GEMs-V5832
Genes (25): OPRM1, PDGFRB, ASPM, BFSP2, TRAT1, LY9, ENPEP, TAF1A, LCE3D, SMIM43, CARMIL2, AHNAK2, TSPOAP1, NLRC4, MYBL1, ZNF280C, KLRF1, CCR7, C10orf95, CFB, TSPAN1, KLHDC7B, PIP5K1B, RUBCNL, MAP9

Column: pcbi.1010761.s009.xlsx-Endo_GEMs-V5833
Genes (26): ZBP1, PLAC8, TFR2, CD74, SLC9A9, CLCA4, CCL22, IGFL2, PDE3B, KLRK1, OLFM2, ACKR1, MYBL2, PLCH2, GPR15LG, RRM2, CALML5, ZNF256, ZNF527, LGALS7B, SEMA3C, RAB27B, MPEG1, CCNA2, ZNF646, SIRPB1

Column: pcbi.1010761.s009.xlsx-Endo_GEMs-V5834
Genes (22): TRPM2, APOBEC3H, G0S2, APOM, CIMIP2B, VWA5A, BPIFB1, IL1B, TMPRSS6, COL14A1, COMP, TNNC2, CHI3L2, VSIG1, BICC1, IFITM1, SAA1, CDHR3, GJB6, GZMM, SPINK6, VSTM1

Column: pcbi.1010761.s009.xlsx-Endo_GEMs-V5835
Genes (22): CEP126, BMF, PAX5, NAP1L2, TWIST2, PCBP3, DENND1C, MNDA, IRF5, SLC27A2, VNN1, C1QA, ELF3, CRTAM, TNNC1, CXorf65, CLCA4, PLCB2, AJM1, JAM2, IL1RN, KLRC1

Column: pcbi.1010761.s009.xlsx-Endo_GEMs-V5836
Genes (21): CR1, WNT10A, CCL11, DMKN, FIBIN, SCG5, CD7, RABL2A, LRFN1, SYNPO2, PABPC1L, COL13A1, EGFL6, RGS18, ANKRD55, PRKCD, TAGAP, PFKFB4, ACOT4, LYNX1, MAL2

Column: pcbi.1010761.s009.xlsx-Endo_GEMs-V5837
Genes (26): FAP, ACTL8, CD40LG, GZMM, CD38, TNFSF15, PLCH2, SLA2, DOCK10, ZNF615, TMPRSS6, CD300LF, ADGRG5, CCL4, LILRB3, PLCE1, GJA4, PGLYRP2, XCL2, FASLG, SH2D1A, FGFBP2, PTPN22, C1QC, LYPD3, FCAR

Column: pcbi.1010761.s009.xlsx-Endo_GEMs-V5838
Genes (16): FCRL1, NTRK1, DGAT2, TMPRSS6, PTGER4, MYCL, NUSAP1, MEFV, IL36RN, EDN2, TMEM170B, HOPX, PRAM1, SFN, GPR84, ASPHD2

Column: pcbi.1010761.s009.xlsx-Endo_GEMs-V5839
Genes (24): HAGHL, CARMIL2, SLAIN1, ZNF829, MSR1, SPRR2G, GRAMD1B, ALOX5, ACP6, SLX4, NR4A3, LRP1, RGS18, PCED1B, H1-3, SCML4, FGD3, FPR2, CATSPERG, LAIR2, TPRN, VSTM1, CEACAM1, PAPPA

Column: pcbi.1010761.s009.xlsx-Endo_GEMs-V5840
Genes (23): CADM1, ESM1, CCL22, EAF2, SIGLEC10, LIPH, MPEG1, FGL2, SAA2, FAM25A, KCNE4, SP140, NIBAN3, WBP2NL, ASPN, BLNK, TRABD2A, ZNF184, KRT23, ZNF382, DAPL1, TMPRSS6, LRRC25

Column: pcbi.1010761.s009.xlsx-Endo_GEMs-V5841
Genes (21): KCTD7, IFITM1, TBC1D31, CYYR1, PF4, CXCR2, TOX, ARRDC5, TMPRSS11E, ZC3H12D, IL1B, CLEC4D, CLDN1, CXCR5, FLT1, NPC2, NRL, CD247, SH2D1A, TMOD1, SLA2

Column: pcbi.1010761.s009.xlsx-Endo_GEMs-V5842
Genes (24): HAS1, IFNG, OPRL1, TOP2A, LRRC2, MLC1, P2RY10, ZNF510, DLEU7, MZB1, NOXA1, CCL23, ARL11, NAA30, ACTG2, KLK11, TMEM156, TMPRSS11B, C1QA, ITGAM, ITGB8, EPS8, PFKFB4, CLIC5

Column: pcbi.1010761.s009.xlsx-Endo_GEMs-V5843
Genes (25): CCL28, THBS4, PTGER4, LCE3D, MRPS24, LIM2, OSCAR, SOSTDC1, SIT1, SYTL2, OLIG1, CD8A, ZNF398, SCGB1A1, KRTDAP, SLAMF6, PROX1, NLRP12, PDCD1, SERPINB13, CES1, CCR5, SERP2, FGF4, MCEMP1

Column: pcbi.1010761.s009.xlsx-Endo_GEMs-V5844
Genes (22): GJB6, MB, CD68, KIAA1958, CXCR3, ITM2A, ELAPOR1, CLEC4E, MLC1, CDH23, TCEANC, ST3GAL5, NPW, SPINK2, KCNA3, ADGRG3, GPR18, ZBP1, S1PR2, BAMBI, TIPE2, LIM2

Column: pcbi.1010761.s009.xlsx-Endo_GEMs-V5845
Genes (21): LRRK2, RBP5, ARMC2, IL2RB, C3AR1, OSGIN2, JAKMIP2, TMPRSS11D, SLC16A6, SST, MNDA, SDR16C5, TSHZ3, GNG8, CD247, TLR8, BANK1, ZNF41, PIP5K1B, MAL, RAB37

Column: pcbi.1010761.s009.xlsx-Endo_GEMs-V5846
Genes (25): TBX21, FNDC1, FCRL1, PIK3R5, FCAR, RUNX1T1, SCEL, CLDN11, TFR2, LRRC26, S100B, SULT2B1, ZNF284, MPEG1, BICDL1, TIMD4, RGS18, PITPNM1, EPHA1, GDF10, ACKR1, MMP13, IGSF22, CD38, ZCWPW1

Column: pcbi.1010761.s009.xlsx-Endo_GEMs-V5847
Genes (20): PTGDR, TMOD1, NOTCH2, PATL2, EGR2, TGM1, KLK10, FRZB, LRP3, CD1A, CYSRT1, CXCL5, ASB2, L1TD1, HP, CLEC4G, CNR2, GABRP, CD6, TNFSF8

Column: pcbi.1010761.s009.xlsx-Endo_GEMs-V5848
Genes (20): STEAP1, RAB37, BRICD5, GARIN2, RCAN2, SPI1, RAB39B, TIMD4, CXCL5, ZNF551, PAGE2, TNFAIP6, SNX30, CLIC5, TNNT1, CPNE7, ZNF841, SMPD3, HAS2, ZNF736

Column: pcbi.1010761.s009.xlsx-Endo_GEMs-V5849
Genes (25): CPM, CSF1R, NOXA1, FBXO41, TPSAB1, CD300E, NPPC, KRT4, GDF10, FCN1, SIRPG, IL2RA, PYHIN1, LILRB1, CXCR6, TMPRSS2, KLK8, FAM169A, SLA2, MXRA5, GPBAR1, GNG8, TYMP, FCGR1A, MRGPRF

Column: pcbi.1010761.s009.xlsx-Endo_GEMs-V5850
Genes (21): GZMK, PTGIR, ARL11, H2AC25, MYL2, CADM1, APOBEC3A, OPRL1, LRCOL1, SERPINB3, TOP2A, RGS4, DMKN, CD8A, ABCB4, ANKRD22, ACTL8, AKAP5, SPN, ECM2, VAV1

Column: pcbi.1010761.s009.xlsx-Endo_GEMs-V5851
Genes (22): KRT15, MS4A6A, FGD3, ZNF510, TOP2A, CTSC, SULT2B1, PIP5K1B, NUSAP1, IRF8, TNNC1, NTNG2, RHEX, NLRP3, CPA5, LAX1, SRCAP, ABCD2, LILRA5, LGALS9B, MAP1A, DUOX2

Column: pcbi.1010761.s009.xlsx-Endo_GEMs-V5852
Genes (21): CCDC3, C1QC, JCHAIN, F5, GSDMB, PDGFRA, PIGR, CD4, HPSE, GREM1, RAMP1, SPMIP4, SLC7A11, LILRA5, BLK, ZSCAN16, RBP7, TCEANC, HSPA1L, NTNG2, TKTL1

Column: pcbi.1010761.s009.xlsx-Endo_GEMs-V5853
Genes (20): CLDN3, AMZ1, APOM, KLK6, PROK2, CD79B, XCL2, CLDN14, TAS2R4, CLEC4C, AGR3, MSR1, FAM13A, DES, TMEM71, MPEG1, CXCR3, PDE6G, CDH11, BRSK1

Column: pcbi.1010761.s009.xlsx-Endo_GEMs-V5854
Genes (21): MAGEE1, TF, CTSG, NCAM1, SLFN12L, WHRN, CLDN10, AMZ1, SARDH, UTF1, NUSAP1, KIR3DL2, PAEP, DSC2, IRF4, KLK8, ZBTB32, LIM2, SPRR2D, ATP1A3, MAP3K5

Column: pcbi.1010761.s009.xlsx-Endo_GEMs-V5855
Genes (23): RNF39, ADRB2, DRC2, CD33, ATP6V1E2, IGSF22, SMIM1, PLEKHB1, CLCA4, SAMD3, CDH23, SPON1, EFNA5, SERPINF1, PLCB2, LTA, CCR4, GSDMB, TNIP3, COL14A1, PRH1, REM2, SEZ6

Column: pcbi.1010761.s009.xlsx-Endo_GEMs-V5856
Genes (19): ASPM, MAL, ZNF257, PLAC8, GPR171, PAX5, CXorf65, H4C16, PTPRO, SCEL, SRCAP, FCN1, WIPF3, TAS2R14, JAKMIP2, TAF1A, FIZ1, DOCK11, IL1B

Column: pcbi.1010761.s009.xlsx-Endo_GEMs-V5857
Genes (24): ZBTB2, FGFBP1, RAB37, KRT80, PLCL1, ANKRD22, ABCA2, HSPA6, ASPM, LILRA1, CCNA2, MMP13, ZNF841, IL9R, TMEM191C, HSPA1L, SERPINB3, SLFN12L, WFDC2, TPSAB1, IGFBP2, TLR2, KIR2DL1, IQCN

Column: pcbi.1010761.s009.xlsx-Endo_GEMs-V5858
Genes (20): NFAM1, DAPP1, VIPR2, HAS1, UBXN2B, CRTAM, NBPF10, PRELP, TF, LRFN1, MS4A7, FCGBP, ST3GAL5, LY86, KCNJ8, IFNG, ZNF502, KCNK12, SOX9, UPK1B

Column: pcbi.1010761.s009.xlsx-Endo_GEMs-V5859
Genes (23): EGFL6, HCAR3, FGFBP1, DEGS2, PTPRO, C2, SLFN12L, NCCRP1, TIAM1, ICOS, SERPINB7, CRABP1, PNOC, CCDC136, JAML, PTGER2, TWIST2, TOX, CYBB, HAVCR2, MIOS, TENT5A, ZNF564

Column: pcbi.1010761.s009.xlsx-Endo_GEMs-V5860
Genes (21): DNASE1L3, PCSK1N, CSTA, PATL2, TMEM100, CCNB2, LPAR5, AOAH, CXCR2, CSF3R, SLC25A30, CPA3, SH2D1B, VSTM1, KLK11, BRSK1, KRT80, BTLA, PXYLP1, MASP1, ATXN7L2

Column: pcbi.1010761.s009.xlsx-Endo_GEMs-V5861
Genes (22): SPINK5, FCN1, SH2D1B, ABCB4, RCAN2, FZD3, SPRR2F, SMARCD3, LGALS9B, PDE6G, NMUR1, CCDC184, FXYD2, ASCL2, DLEU7, ZBTB16, ZNF683, SENP3, KLK6, MCEMP1, SPIB, SLA2

Column: pcbi.1010761.s009.xlsx-Endo_GEMs-V5862
Genes (24): SARDH, DRC2, ACKR1, ITGB2, PBX4, PTGDR, AKR1B10, SPRR2F, JCHAIN, GPR27, HPSE, PID1, AQP9, CENPM, SULT2B1, PLA2G2A, CARMIL2, FGFBP2, HDAC9, FIZ1, FCGR2B, LCE3D, MBNL3, ZNF683

Column: pcbi.1010761.s009.xlsx-Endo_GEMs-V5863
Genes (18): GPR171, ZNF222, GNA15, TYROBP, KLRC1, S100Z, SELE, REM2, FAM25A, CLIP4, CD27, PPIAL4G, CCN5, KRT81, STATH, PABPC3, SELL, GPR18

Column: pcbi.1010761.s009.xlsx-Endo_GEMs-V5864
Genes (16): WNT2, CD300LF, MS4A4A, RBP5, GGT1, GOLGA7B, PRSS57, PTGIS, TTN, RCSD1, CD8A, CACNA2D4, AMIGO2, KIAA1958, TAFA2, IL22

Column: pcbi.1010761.s009.xlsx-Endo_GEMs-V5865
Genes (27): CXADR, FZD3, CHI3L2, WBP2NL, TOGARAM2, RGS1, PLEK, WFDC1, DAPL1, SAP25, NEFL, SULT1B1, STXBP6, ZBTB40, VSIG4, TPSB2, PTGES, NBPF14, TRANK1, LIN7A, CCL8, DENND2D, GPR34, GNG4, IQCN, SERPINB13, CD226

Column: pcbi.1010761.s009.xlsx-Endo_GEMs-V5866
Genes (22): C1QB, TNFSF14, MASP1, LRRK2, FIBIN, ANKRD55, CD4, ADGRG5, AKR1B10, KLK8, BNC2, SPON1, FOLR2, SH2D1B, OPRM1, RAP1GAP2, PYHIN1, SCEL, PLEKHA2, PID1, TNFSF15, LGALS7B

Column: pcbi.1010761.s009.xlsx-Endo_GEMs-V5867
Genes (22): ACE, JSRP1, SNX20, KYNU, ENHO, CIMIP2B, USF1, CD5, CD52, DHRS9, SLC22A15, WNT2, ANKS1B, SUMO4, RINL, ARRDC4, ZC2HC1C, SHISAL2A, CCSAP, APOA1, ARAP2, PLEK

Column: pcbi.1010761.s009.xlsx-Endo_GEMs-V5868
Genes (22): AGMAT, LYNX1, LGALS2, CD72, SYK, EREG, SULF1, KRT19, FMOD, STAMBPL1, TMEM191B, DSC2, LRRC37A2, SHD, BRICD5, PID1, ADH7, CATSPER1, UTS2, CIITA, SPARCL1, CD22

Column: pcbi.1010761.s009.xlsx-Endo_GEMs-V5869
Genes (23): STEAP2, ADCY7, FGD3, SPNS3, SLC6A14, MAL2, PTCH2, SYNPO2, FASLG, LRRC17, EDN2, NBPF19, COLEC12, PABPC1L, IGFBP3, SH2D1A, JAKMIP1, MYH11, FBN2, OLIG1, UBXN2B, TREM1, STAT4

Column: pcbi.1010761.s009.xlsx-Endo_GEMs-V5870
Genes (23): PPP1R3F, CD248, CLEC4C, CHST13, KLF12, TMOD1, PLEKHG3, CRTAM, CD22, CD160, ZNF385A, MXRA5, TREM1, DEGS2, NFAM1, TNIK, FAM162B, ZNF319, SPINK6, FZD3, CCL18, P2RY13, TGFBR3L

Column: pcbi.1010761.s009.xlsx-Endo_GEMs-V5871
Genes (20): CD160, GPR84, SMOC2, ZNF766, BTLA, PRAM1, ITK, FCN1, ZNF831, SH2D1B, P2RY13, DNAH1, CLCA2, KREMEN2, HSPA6, PAPPA, PROK2, MAFB, TNNC2, CAMK4

Column: pcbi.1010761.s009.xlsx-Endo_GEMs-V5872
Genes (22): SBSN, IL33R, NOXA1, EHF, C3AR1, VIPR1, RETN, PAPPA, PMCH, CFP, MPV17L, CDK5R1, ESM1, PLCL2, SARDH, NBPF10, KLHL26, DNAAF1, ITGB8, ITK, ZNF18, IL17RB

Column: pcbi.1010761.s009.xlsx-Endo_GEMs-V5873
Genes (22): HIGD1B, IVL, RGS13, RGS4, TMPRSS11D, LAG3, IKZF4, PLA2G7, SMKR1, MAL2, ADAM28, WNT2, CLEC10A, AREG, CEP128, CCDC141, SPI1, RNASE7, IL1A, ZNF517, RASGRP4, SEMA4A

Column: pcbi.1010761.s009.xlsx-Endo_GEMs-V5874
Genes (20): POU2AF1, CPM, MYBL2, NTNG2, CD86, CSF3R, FAM167B, CACNA2D3, SLAMF1, PYHIN1, TOP2A, GTPBP10, CTSV, DES, HEPHL1, TSPAN32, LRRN3, SST, RAMP1, LIN7A

Column: pcbi.1010761.s009.xlsx-Endo_GEMs-V5875
Genes (21): ITGA4, TRERF1, SLA, SLC24A4, SLC1A7, CST1, PTGER4, MS4A1, FLVCR2, NOXA1, SPINK2, SLC36A1, COL13A1, ABCB1, CTSW, NCF2, CXCR6, ADAP2, GJB2, PTGER2, TMEM71

Column: pcbi.1010761.s009.xlsx-Endo_GEMs-V5876
Genes (20): CMTM2, MRGPRF, LRRN3, GPR35, GGT1, SHISAL2A, FCGR2A, BASP1, CIMIP2B, LYZ, CYBB, F13A1, CD40LG, MAP3K10, FCRL6, GPR55, MAL2, NEFL, NCAM1, PTPN22

Column: pcbi.1010761.s009.xlsx-Endo_GEMs-V5877
Genes (21): C19orf38, MRPS24, CCR7, TFR2, BCL11A, STEAP1, NLRP12, STAT4, STEAP2, ODAPH, CCL3L3, FCGR3A, RNASE2, TNIP3, TOP2A, GPX2, CD96, ASPM, TNFSF8, SDC1, CST6

Column: pcbi.1010761.s009.xlsx-Endo_GEMs-V5878
Genes (21): PIP5K1B, PRF1, SLX4, KLRG1, RNF43, CD3G, NIBAN3, LY86, EPCAM, CD22, JCHAIN, FZD3, GJB2, ZNF257, SIGLEC7, SOX2, CLCA2, IL7R, PNMA5, FCGR3A, UTY

Column: pcbi.1010761.s009.xlsx-Endo_GEMs-V5879
Genes (22): REM2, CLIC5, COLEC12, SPMIP8, ASCL2, MCEMP1, RLN2, ARMC2, PAPPA, SH2D1A, MATK, EME2, PADI4, CXCR5, CD72, TNIK, SERPINB7, GPC3, CTLA4, MSMB, TNFRSF9, NBPF19

Column: pcbi.1010761.s009.xlsx-Endo_GEMs-V5880
Genes (25): ZNF764, PRKCD, JCHAIN, IL1B, CD163, KRT81, NCR3, RNF39, LIPT2, RARRES1, RAMP1, NOSTRIN, SPINK5, EOMES, RNASE2, TTC22, ANK3, ZSWIM1, CLEC4G, SERPINB4, ARHGEF11, PTX3, CFP, GZMM, COL15A1

Column: pcbi.1010761.s009.xlsx-Endo_GEMs-V5881
Genes (21): CD86, TF, CST7, TMOD1, IL2, BLTP3A, SHTN1, P2RX1, KRT1, TYMP, CCNB2, C12orf42, ZNF808, IL9R, H1-3, KRT78, CR1, IGFL2, TNFSF4, TMEM71, OSM

Column: pcbi.1010761.s009.xlsx-Endo_GEMs-V5882
Genes (22): ACTL8, BTBD9, FLVCR2, SCIMP, ARMH1, ST3GAL5, FCRL6, IL36RN, DPP4, AQP9, RHOV, FCMR, EAF2, UPK1B, TNFRSF9, C5AR1, SORL1, CD247, KLRK1, SMPD3, CLNK, TMEM100

Column: pcbi.1010761.s009.xlsx-Endo_GEMs-V5883
Genes (24): ALPL, AQP9, QPCT, CKM, FCGR2B, TAGAP, TASL, CCR7, CHRNA1, NIBAN1, MAP1A, FNDC1, NR4A3, APOBR, SETBP1, ENHO, COL10A1, CD52, ERP27, PRSS22, TNFSF15, TTC16, MATK, FIBIN

Column: pcbi.1010761.s009.xlsx-Endo_GEMs-V5884
Genes (22): CRTAM, CLEC4E, NSG1, AKR1C2, H3C10, ABCB4, RAB37, CLEC4D, CPVL, PTGIS, MS4A1, ZNF799, HPGD, CLEC5A, PCDH9, TAFA2, CEACAM6, HEPHL1, ZNF570, CXCL5, FNDC1, SERPINA1

Column: pcbi.1010761.s009.xlsx-Endo_GEMs-V5885
Genes (23): SLC27A2, OTUD7A, PF4, TSPAN32, IL7R, SIGLEC7, DOCK11, SEMA3C, TREM1, OLFML3, ACRBP, RHCG, SH2D2A, LYPD2, TLR8, MED26, PADI2, MS4A7, DIABLO, PAGE2, SCG5, CPNE7, CLEC10A

Column: pcbi.1010761.s009.xlsx-Endo_GEMs-V5886
Genes (19): PBX4, PFN2, RTN1, PTN, ZNF80, PTCRA, LRRC75A, GPR35, SLC6A14, KLK6, HAS1, RAB11FIP4, FCGR2B, PDCD1, RABGEF1, KIR3DL1, PARD6B, CD72, LIN7A

Column: pcbi.1010761.s009.xlsx-Endo_GEMs-V5887
Genes (18): PRKAR2B, RLN1, CLEC5A, SOBP, PLEKHB1, CARMIL2, BANK1, EREG, TMEM156, LCE3D, ZNF257, NCF1, NOXA1, TMEM170B, KIR2DL1, TOX, FMO4, TKTL1

Column: pcbi.1010761.s009.xlsx-Endo_GEMs-V5888
Genes (24): FLVCR2, ACRBP, TESPA1, SIRPG, CRCT1, HASPIN, PTGDS, NCF2, SCT, CXCR5, TESC, PID1, CD1C, GPRIN3, MPEG1, OPRL1, PCNX2, ACKR4, CCR5, FPR3, LILRA6, KLK8, GSDMB, NCR3

Column: pcbi.1010761.s009.xlsx-Endo_GEMs-V5889
Genes (22): C1QC, NLRP3, CD226, RBKS, ZNF829, NCF4, CA9, PLEKHG3, NCR1, ZNF540, ALDH5A1, HAGHL, PTPRO, DNAAF1, FDCSP, CMTM4, MPEG1, PARP15, CCL23, TNIP3, AGAP2, GSTA1

Column: pcbi.1010761.s009.xlsx-Endo_GEMs-V5890
Genes (18): TMEM71, CABLES2, TLR2, GJB6, USP9Y, ADGRL2, ZNF540, MYCL, CR1, LCE3D, OSGIN2, TIGIT, IFITM10, TRAPPC5, EPHB6, KIR3DL1, PSAP, THBS4

Column: pcbi.1010761.s009.xlsx-Endo_GEMs-V5891
Genes (22): MS4A1, HIGD1B, STAMBPL1, GZMM, NEFL, LRFN1, GOLGA8Q, CLNK, CXCR5, CD3G, EPHB6, CXADR, ZNF382, SLITRK4, NLRP2, TMEM229B, RETREG1, PABPC3, CCNB2, PLEKHA2, ACP3, SLA

Column: pcbi.1010761.s009.xlsx-Endo_GEMs-V5892
Genes (22): IGFLR1, INSL3, ICOS, KRT13, PF4, NUP210, PLXNC1, COL10A1, PADI4, KLK5, GCNT4, C12orf60, GNA15, MMP12, CHI3L1, AGMAT, LMTK1, ASGR2, LY75, C1orf162, FCN1, FCRL1

Column: pcbi.1010761.s009.xlsx-Endo_GEMs-V5893
Genes (24): SBSN, GPX2, ESR2, RTKN2, CXCL5, TRABD2A, KCNK12, PCDH1, RUNX1, FZD10, FASLG, NFE2, CMTM4, FCGR2B, LGALS2, CD40LG, SPOPL, ASB2, VIPR1, SST, PDE6G, DTHD1, CLEC12A, DRAXIN

Column: pcbi.1010761.s009.xlsx-Endo_GEMs-V5894
Genes (24): ESM1, PAX5, FAM177B, PID1, HCAR3, FXYD7, KRT86, ZNF862, TMEM229B, KLHL26, NLRC4, SPIB, PADI4, CCR1, NLRP3, RGCC, COL15A1, VSIG1, TNFRSF9, FAM3D, CXCR6, EPCIP, H4C8, CEACAM1

Column: pcbi.1010761.s009.xlsx-Endo_GEMs-V5895
Genes (26): FOLR2, POU2AF1, HUS1B, TLR1, PITX1, APBA2, SMAD7, MNDA, NCR1, MT1H, TMEM100, GZMH, CD300LB, SYT15, HSF4, BCL9L, ATG9B, TMEM182, HSPA6, DSC3, FGFBP2, IL9R, TMEM154, CXCR6, CES1, FANK1

Column: pcbi.1010761.s009.xlsx-Endo_GEMs-V5896
Genes (22): NMUR1, ZNF549, UBE2C, SOX9, APOBEC3A, PTPRJ, SNX20, AMZ1, PDGFRA, GPR171, B3GNT7, TMOD1, LAX1, B3GAT1, VPREB3, TMIGD2, IFNG, CLNK, HASPIN, XYLT1, PIGR, COL5A3

Column: pcbi.1010761.s009.xlsx-Endo_GEMs-V5897
Genes (26): CD6, SPTSSB, WNT2, MS4A6A, VIPR2, SAA1, CD52, APOBR, IL9R, P2RX1, SLC16A4, EMB, H4C16, ICOS, WIPF3, MAP9, CKM, FSD1, PDPN, MPP7, GOLGA8Q, CD200R1, SNAI3, CCR5, CXCR6, STATH

Column: pcbi.1010761.s009.xlsx-Endo_GEMs-V5898
Genes (21): TRERF1, VSIG4, KLRC2, ADHFE1, CRTAM, GSTP1, TAFA2, OLIG1, SPNS3, CCL3L3, PIK3AP1, ZNF280C, TKTL1, BANK1, ITM2A, CD300E, FBXO41, TENT5C, PRRX1, ALPL, KLRK1

Column: pcbi.1010761.s009.xlsx-Endo_GEMs-V5899
Genes (20): SOBP, FOLR2, TBX21, FCGR1A, RNF43, IFNG, DTHD1, IL26, PTAFR, CXCL5, RLN1, ELAPOR1, PADI2, KRT15, WNT2, MS4A7, PTCH2, PRKCB, MBOAT1, NTRK1

Column: pcbi.1010761.s009.xlsx-Endo_GEMs-V5900
Genes (22): APBA2, FCER1A, ITK, ATP9B, CLIP4, ADAP1, COL14A1, VSIG1, FAP, ZC3H12D, ITGAX, IRF4, CDHR3, ESR2, H2BC15, TMPRSS11D, OSM, BANK1, PLEKHB1, TMEM71, SELE, SNX20

Column: pcbi.1010761.s009.xlsx-Endo_GEMs-V5901
Genes (23): ZC3H12D, KIR2DL4, STEAP4, CLEC4D, H2BC15, SFRP2, STRADA, TNFSF4, AOAH, HAS1, KRT6B, IRF8, ASCL2, DSG3, SSTR3, GPR162, KIF21A, LGALS2, PRKAR2B, FCRL1, CRISPLD2, IRF5, NCAM1

Column: pcbi.1010761.s009.xlsx-Endo_GEMs-V5902
Genes (25): LYPD2, ZNF80, MNDA, ITGAX, CPA5, SLC16A6, VSTM1, CP, PRDM15, NCR1, ERP27, SMOC2, ZNF296, VNN2, KIF5C, ASPM, PRSS22, CDH11, B3GAT1, GGT1, UBASH3A, FPR2, EBI3, MAL, MSMP

Column: pcbi.1010761.s009.xlsx-Endo_GEMs-V5903
Genes (22): KDM5D, KRT81, CCR4, CASS4, MMEL1, COL14A1, IGSF6, S1PR3, IVL, C11orf21, CD247, WDFY4, CD22, CD5, KRT4, B3GAT1, IL9R, TMPRSS6, ACKR4, CST6, PAQR6, F8A3

Column: pcbi.1010761.s009.xlsx-Endo_GEMs-V5904
Genes (23): SHD, KLRC4, TIGIT, SERPINB13, MCOLN2, TREM2, KBTBD8, KLK8, SOBP, SIGLEC7, HP, SULT1B1, NLRP12, CXCR6, ZNF747, KLRC1, FTH1, SULT1A1, PDE1B, CD6, TMPRSS11D, ANKS1B, KIR2DL1

Column: pcbi.1010761.s009.xlsx-Endo_GEMs-V5905
Genes (22): CCL23, BEST1, FAP, EOMES, PM20D2, SPIN4, CCDC184, NAP1L3, CCL13, TIGIT, HS3ST3B1, KCNK12, CD163, LYPD2, TAS2R4, NCOR2, CLEC4E, PRELP, SAMD3, RNF157, PLA2G7, BNC2

Column: pcbi.1010761.s009.xlsx-Endo_GEMs-V5906
Genes (23): GZMH, LRRC25, FAM177B, ACP3, TPRG1, OLFML3, PTGDR, PCBP3, MMP13, SRCAP, OLR1, TIMD4, ATP1A3, TENT5A, NRROS, IFITM1, CX3CR1, ESM1, SMIM22, LOXL1, ZC3H12D, TMCC3, FAM25A

Column: pcbi.1010761.s009.xlsx-Endo_GEMs-V5907
Genes (20): MAP9, SOWAHD, CXCR5, SH2D1B, IL17RB, SMARCD3, GCSAM, ALDH5A1, CXCR3, LILRB4, CD163, FCER2, IFNG, NMUR1, TMEM200A, WNT10A, SORD, GZMH, SIGLEC14, GATA3

Column: pcbi.1010761.s009.xlsx-Endo_GEMs-V5908
Genes (23): STAT4, PLEKHN1, CCNB2, GOLGA8Q, EPB42, IL1R2, LEAP2, NR4A3, BFSP2, EPHA1, CNR2, NCAM1, RGS13, FAM177B, MPP7, FASLG, TCEANC, CX3CR1, ODAPH, PRAM1, CD2, VIPR2, CDH23

Column: pcbi.1010761.s009.xlsx-Endo_GEMs-V5909
Genes (20): SYK, LGALS2, TMEM244, GRK3, VIPR1, LGALS3, ARRDC4, ZNF484, FCN1, RGS4, IL33R, CST1, DPF3, ECM2, TDO2, ZNF74, MAGEE1, GPR65, MEOX1, ZNF624

Column: pcbi.1010761.s009.xlsx-Endo_GEMs-V5910
Genes (21): GPBAR1, FSD1, CAMK1D, SMAD7, CRABP1, CPNE7, TMEM229B, ZNF484, COL11A1, KIR2DL4, TMPRSS2, L1TD1, CD72, LPAR5, OLFM2, CABLES2, CARMIL2, IL36G, GPR171, MPP7, TNFRSF13C

Column: pcbi.1010761.s009.xlsx-Endo_GEMs-V5911
Genes (21): ASCL2, KRT4, TNFSF14, MAP1A, GNG8, GCC1, XCL1, AJM1, HSF4, COX4I2, PPIAL4G, SELP, MATK, PRDM15, TOGARAM2, TNFSF4, LCE3D, HGF, SPRR2B, ADCY7, PIK3CD

Column: pcbi.1010761.s009.xlsx-Endo_GEMs-V5912
Genes (20): CSF3R, CCNA2, ACTG2, CATSPERG, RGS18, CMTM2, ACP5, CD6, TPRG1, KLRK1, NTRK2, PRSS57, LAT2, ZNF540, HAS2, SGSM1, FOLR3, SMKR1, ASCL2, MRGPRF

Column: pcbi.1010761.s009.xlsx-Endo_GEMs-V5913
Genes (17): KIR3DL1, FFAR2, UTY, ALDH3A1, IL2RA, SLC4A8, ICA1L, DUOXA2, ARMH1, IGFL2, SMIM43, RAB11FIP4, GJB6, ZDHHC2, TGFA, LY9, SARDH

Column: pcbi.1010761.s009.xlsx-Endo_GEMs-V5914
Genes (24): XCL2, NLRC4, TRAT1, SAMSN1, ZNF420, TMPRSS11D, ACE, HCAR3, SLCO2B1, EMILIN1, TTC16, SMIM43, HGF, PLXNA3, SAA1, SLC1A7, CD4, CASS4, MBOAT1, GZMM, HUS1B, MAP9, SAP25, SERPINB13

Column: pcbi.1010761.s009.xlsx-Endo_GEMs-V5915
Genes (17): CPNE7, STK26, RUNX3, CYBB, HSD11B1, TLR8, PROK2, ANKRD22, KLHL26, ITGB8, JSRP1, ZNF155, KRT86, VEGFA, TBX21, HPGD, CD52

Column: pcbi.1010761.s009.xlsx-Endo_GEMs-V5916
Genes (22): PLEKHA2, ITGAM, PTCH2, CRTAM, GJB6, APOBEC3A, CSF2RA, PDCD1, VCAM1, SLX1A, TMEM86B, FCRL3, FAM162B, ZNF540, PIGR, CXCR6, VSTM1, HDAC9, SCT, CD33, ZC3H12D, IGLL5

Column: pcbi.1010761.s009.xlsx-Endo_GEMs-V5917
Genes (25): EDN2, ZNF41, WDSUB1, RASGRP1, CKM, PTGIR, PXYLP1, CTSG, KRT86, KYNU, COX4I2, TCAP, PIK3AP1, CRTAM, TLR6, PRKCQ, CCSAP, NAP1L3, KRT4, TF, RGS13, NCDN, KLRF1, PTAFR, GFI1

Column: pcbi.1010761.s009.xlsx-Endo_GEMs-V5918
Genes (19): ENPP4, PTPRO, AJM1, FCRL6, FOXP3, FLVCR2, GPR160, COL7A1, TMIGD2, DGCR6, TNFRSF13C, IL36RN, NIBAN3, ICOSLG, CD1E, ADGRE2, OLIG1, NFAM1, KIR2DL4

Column: pcbi.1010761.s009.xlsx-Endo_GEMs-V5919
Genes (20): CHI3L2, SLC16A6, TMPRSS11B, PRELP, UBASH3A, FTL, PRAM1, CCR2, CD80, PELI3, FBXO41, PTPN22, FAM177B, SAMD3, CLIC5, ZNF419, TDO2, IRF5, NELL2, CCN5

Column: pcbi.1010761.s009.xlsx-Endo_GEMs-V5920
Genes (22): B3GAT1, STAG3, SPRR2B, MS4A2, ZNF683, FRAT1, PLEK, FAS, C2orf69, LEAP2, NPC2, ADTRP, NOTCH3, RHOV, LTA, PYROXD2, EPCIP, SLAMF6, DDX3Y, INTS6L, GCSAM, NEFL

Column: pcbi.1010761.s009.xlsx-Endo_GEMs-V5921
Genes (21): GJA4, MATK, SH2D2A, CCL23, TNIK, PLEKHH2, RASGRP1, NCF2, SLC1A7, PTCRA, FCGR3A, TPSB2, SNAI3, ARL11, SLITRK4, CD74, SPRR2F, TREM2, NTNG2, AKAP5, CCR1

Column: pcbi.1010761.s009.xlsx-Endo_GEMs-V5922
Genes (21): LRRN3, G0S2, TVP23C, MATK, TMEM154, SYK, FCER2, ADAMTS2, ZNF80, TXK, TLR5, ATP2A3, RHEX, CCL19, EVI5L, TNNC2, P2RX5, SERPINB4, VSIG4, FCRL5, FASLG

Column: pcbi.1010761.s009.xlsx-Endo_GEMs-V5923
Genes (18): ICOS, CR1, VPREB3, ARRDC4, FGD3, GZMK, CD160, CD300A, LAX1, F13A1, NUP210, NR4A3, ZCCHC18, ACP3, IL10RA, TMEM244, MMP23B, CD8B

Column: pcbi.1010761.s009.xlsx-Endo_GEMs-V5924
Genes (24): SPRR3, PAXIP1, ZNF831, ASCL2, RGS9, KCNJ2, ZFAT, RNASE2, CCL11, PBX4, RNASEL, IGFLR1, TRIM14, MAP1A, AKAP5, CD8A, RHEX, CD1A, BORCS5, CD27, CPVL, POU2AF1, TMEM154, APOBR

Column: pcbi.1010761.s009.xlsx-Endo_GEMs-V5925
Genes (21): SAA1, TRAPPC5, MYBL1, CD160, CCL23, IL10RA, LIF, PTGER2, CACNA2D3, TMIGD2, TKTL1, CD163, FOXP3, CLDN1, IL2RB, CST6, C3AR1, SPRR3, FSD1, SCIMP, AKR1B10

Column: pcbi.1010761.s009.xlsx-Endo_GEMs-V5926
Genes (22): CCL13, B3GNT7, AURKB, KIR3DL1, PRDM8, AGR3, CD2, FCRL3, LILRA6, F8A3, SLAMF6, CPVL, MBNL3, TRIM58, SMIM43, TOGARAM2, KRT75, CACNA2D4, EPHA4, SIRPB1, MRPL38, SPRR2G
